Gene lists read by software from the paper's tables and supplementary files (Rummagene). Names were converted to human gene symbols, whatever the organism studied; row order is not kept.

Genes (8): GAPDH LEF1 TCF4 CTNNB1 PCNA CCND1 CRABP1 CDK2
Column: genes-15-01291.nxml-Table_1-Gene

Paper: PMC11507202
